Paper: PMC4820087
Source: Rummagene, which extracts columns of genes from supplementary tables. Genes are given as human symbols even where the study used another organism, and not in the table's order.

Column: v1.xml-Table_2-Data_Set
Genes (13): HP, KRT6B, MCAM, THBS1, SERPINA1, LGALS3BP, PLG, APOE, CRP, ICAM1, FGA, FN1, NCAM1
